Paper: PMC12187686 (part 2 of 4)
Source: Rummagene, which extracts columns of genes from supplementary tables. Genes are given as human symbols even where the study used another organism, and not in the table's order.

Column: Table3.xlsx-P1-Unnamed_15
Genes (2022): A2M, AACS, AAMP, ABCA4, ABCA6, ABCA7, ABCB5, ABCC11, ABCC3, ABCG4, ABHD10, ABHD12B, ABHD16B, ABL1, ACAA2, ACADL, ACAN, ACAP1, ACCSL, ACP1, ACP3, ACSL3, ACSM2B, ACTL7A, ACTL8, ACTL9, ACTR1A, ACTRT1, ACTRT3, ACVR2B, ADAM21, ADAM22, ADAM7, ADAMTS14, ADAMTS15, ADAMTS18, ADAMTS19, ADAMTS4, ADAMTS8, ADAMTS9, ADAMTSL1, ADAMTSL2, ADAMTSL4, ADCK2, ADCK5, ADCY6, ADGRA2, ADGRE1, ADGRF3, ADGRG4, ADGRG6, ADGRG7, ADGRL2, ADGRV1, ADH1C, ADNP2, ADORA2B, ADPRS, AFAP1, AFDN, AFG2A, AGBL2, AGFG2, AGL, AGMAT, AGPAT3, AGXT, AHNAK, AHNAK2, AHR, AKAP11, AKAP13, AKAP3, AKAP6, AKNA, ALDH1B1, ALDH1L1, ALDOA, ALG1, ALG11, ALG13, ALOX15, ALOX15B, ALPK2, ALPK3, ALPP, ALX4, AMBP, AMELX, AMPD1, ANGPTL6, ANK3, ANKK1, ANKLE1, ANKMY1, ANKMY2, ANKRD11, ANKRD13A, ANKRD17, ANKRD2, ANKRD23, ANKRD26, ANKRD27, ANKRD31, ANKRD40, ANKS1B, ANKS6, ANKZF1, ANO1, ANO9, AOAH, AOX1, AP5B1, APBB1, APC2, APEX1, APEX2, APLNR, APOB, APOBEC1, APPL2, AQP10, ARAP3, ARFGAP2, ARHGAP32, ARHGAP40, ARHGAP45, ARHGAP5, ARHGAP9, ARHGEF17, ARHGEF25, ARHGEF28, ARHGEF37, ARHGEF38, ARID1A, ARID2, ARL14EP, ARMCX4, ARSD, ART4, ART5, ARVCF, ASAP2, ASB10, ASB11, ASCC3, ASH2L, ASIC1, ASMTL, ASPM, ASPN, ASXL2, ATCAY, ATG2B, ATP10B, ATP1A4, ATP2B4, ATP2C2, ATP4A, ATP6V1F, ATRIP, ATRN, ATXN1L, ATXN7, AUTS2, AXIN1, AXIN2, B3GNT3, B4GALT4, BAG3, BAZ2B, BBS10, BBS4, BCAN, BCAS1, BCL9L, BCOR, BCORL1, BEND2, BICDL2, BIN1, BIRC3, BIRC6, BLTP2, BLTP3A, BMP3, BMP4, BNIP3, BOC, BOD1L1, BOP1, BPIFB1, BPTF, BRAT1, BRD10, BRD8, BRDT, BRME1, BRWD1, BSCL2, BSN, BTBD16, BTBD9, BTN2A1, BTN2A2, BTNL9, C10orf53, C10orf71, C11orf16, C11orf21, C12orf60, C14orf119, C19orf44, C19orf81, C1R, C1orf174, C1orf226, C1orf56, C21orf91, C22orf31, C2CD3, C2orf78, C4BPA, C5, C5orf46, C5orf52, C7, C7orf25, C8A, C8orf58, C9orf78, CA9, CABLES2, CACNA1H, CALCOCO2, CALCRL, CALML6, CAMK2D, CAMTA1, CAND2, CAPG, CAPN15, CAPN5, CARD16, CARMIL3, CASD1, CASP1, CASP4, CASP7, CBLC, CBLIF, CBLL1, CBR3, CC2D2A, CC2D2B, CCDC122, CCDC14, CCDC149, CCDC15, CCDC180, CCDC188, CCDC32, CCDC38, CCDC51, CCDC74A, CCL22, CCN1, CCN6, CCR9, CCSER2, CCT6B, CCZ1B, CD180, CD1C, CD248, CD27, CD4, CD6, CDAN1, CDC14A, CDC42BPA, CDC6, CDH11, CDH23, CDH3, CDH9, CDHR2, CDK2, CDK8, CDKL5, CDKN1A, CDRT15, CELA1, CELSR2, CEMIP2, CENPI, CENPT, CEP120, CEP135, CEP170B, CEP290, CEP295, CEP85L, CERS3, CERS4, CFAP119, CFAP221, CFAP251, CFAP299, CFAP36, CFAP46, CFAP47, CFAP54, CFAP61, CFAP74, CFAP77, CFHR4, CGRRF1, CHD4, CHD6, CHD7, CHD8, CHDH, CHFR, CHI3L1, CHIT1, CHML, CHN2, CHRDL1, CHRNA9, CHST10, CHST12, CHST15, CIAO1, CILK1, CILP2, CIMAP1C, CIMIP2C, CIROZ, CITED1, CKAP5, CLASP2, CLCA4, CLCN1, CLDN17, CLDN23, CLDN8, CLEC12A, CLEC12B, CLEC16A, CLEC18B, CLHC1, CLIC5, CLK4, CLPB, CLVS2, CMSS1, CMYA5, CNBD2, CNKSR2, CNNM3, CNOT1, CNTLN, CNTN3, CNTN4, CNTN5, CNTN6, COBLL1, COCH, COG2, COL11A1, COL12A1, COL18A1, COL19A1, COL24A1, COL2A1, COL4A5, COL4A6, COL5A2, COL6A3, COL6A6, COL7A1, COMMD1, COQ6, COX20, CPAP, CPEB4, CPED1, CPNE8, CPTP, CRAMP1, CREBZF, CRHR2, CRISPLD2, CRTC1, CRYBG1, CRYBG2, CSF3R, CSMD1, CSRNP3, CST2, CST9, CSTA, CTBP2, CTDNEP1, CTNNA1, CTNNBL1, CTPS2, CTSG, CTU1, CUL3, CUL4A, CUX2, CX3CR1, CXorf66, CYP1B1, CYSLTR2, D2HGDH, DAB2IP, DACT2, DBF4B, DBR1, DCAF13, DCAF16, DCAF6, DCAF8, DCHS1, DCLRE1A, DDC, DDN, DDX23, DDX4, DDX51, DENND2C, DENND4A, DENND4C, DEPDC4, DEPDC5, DEUP1, DGKH, DGKI, DHDH, DHTKD1, DHX34, DICER1, DIDO1, DKK1, DLK1, DLST, DMAC2, DMWD, DMXL2, DNAAF5, DNAH11, DNAH14, DNAH17, DNAH3, DNAH5, DNAH6, DNAH7, DNAH9, DNAI3, DNAJB4, DNAJC13, DNAJC6, DNHD1, DNM2, DNMT1, DNMT3A, DOCK3, DOCK4, DOCK5, DOCK9, DOP1A, DPCD, DPH1, DPP6, DPP8, DPPA3, DPRX, DRC4, DRC9, DRD5, DRP2, DSC2, DSG1, DSP, DST, DTNB, DUOX1, DVL3, DYNC1H1, DYNC2H1, DZANK1, ECD, ECH1, ECPAS, ECSIT, ECT2, EDEM1, EEFSEC, EFCAB13, EFCAB14, EFCAB5, EFCAB6, EFEMP2, EFR3A, EGF, EGFLAM, EHBP1L1, EHD1, EHF, EIF1, EIF2AK3, EIF2AK4, EIF2B4, EIF2S3B, EIF4ENIF1, EIF5AL1, ELFN1, ELL3, ELMO1, ELOA, ELP1, ELP2, EMC4, EMC7, EML1, EMSY, ENG, ENPP4, ENTPD4, ENTPD7, EPB41L3, EPCAM, EPG5, EPHA1, EPHA2, EPHA3, EPHA4, EPHB2, EPHX2, EPPK1, EPRS1, ERCC6L2, ERG, ERICH3, ERLEC1, ERMP1, ERN2, ERVFRD-1, ESR2, ESYT1, ESYT3, ETFBKMT, ETNPPL, ETV3, ETV6, EVC2, EXO1, EXPH5, EYS, F2RL3, F5, FAAH, FAAP24, FABP3, FAM114A1, FAM120AOS, FAM124A, FAM135A, FAM135B, FAM170B, FAM186A, FAM186B, FAM217A, FAM220A, FAM221B, FAM47A, FANCE, FASN, FASTKD1, FASTKD4, FAT1, FAT4, FBXL18, FBXO10, FBXO25, FBXO34, FBXO42, FBXO6, FBXO7, FBXW10, FCGBP, FDXACB1, FDXR, FEM1C, FGD3, FGD5, FGFR2, FGGY, FHIP2B, FHL3, FIBIN, FLG, FLNC, FLT1, FLYWCH1, FMN1, FMNL2, FMNL3, FNBP4, FNDC3B, FNDC9, FOXF1, FOXM1, FOXO1, FOXO3B, FOXO6, FRAS1, FREM1, FREM2, FRMD6, FRMD8, FRMPD3, FSAF1, FSCB, FSIP1, FSIP2, FSTL5, FTHL17, FXR2, FYB2, GAB3, GAL3ST1, GAL3ST3, GALC, GALNT11, GALNT9, GALNTL5, GALR2, GAPDHS, GAREM1, GARIN3, GARIN6, GATAD2A, GBF1, GBP1, GBP3, GBX2, GCA, GCC1, GCK, GCM2, GCN1, GCNT4, GDF15, GDF5, GEMIN6, GET4, GFI1B, GFRAL, GGT5, GIGYF1, GIMAP6, GJA4, GJA5, GJB2, GJE1, GK2, GLB1L, GLE1, GLIS3, GLMP, GLT1D1, GLTPD2, GLUD2, GLYATL1, GLYATL3, GLYCTK, GM2A, GML, GMPPA, GNA12, GNE, GNPAT, GOLGA4, GOLGA6A, GOLGB1, GOPC, GPC4, GPHN, GPN1, GPNMB, GPR157, GPR162, GPR27, GPR50, GPRASP1, GPRC6A, GPSM2, GPX7, GREB1, GRHL3, GRID2IP, GRIN2A, GRIP1, GRM6, GSDMA, GSDMB, GSDMC, GSG1, GSG1L, GSTA2, GTF2E1, GTF3A, GTPBP6, GUCY2D, GUF1, GYS2, H2AC12, H3C11, H6PD, HACL2, HAL, HARS1, HBS1L, HCFC1R1, HDAC10, HDDC3, HEATR1, HEATR5B, HECTD1, HECTD4, HELB, HELZ2, HEMGN, HERC1, HEXB, HGH1, HIPK1, HIPK3, HIPK4, HIVEP2, HK3, HLX, HMCN1, HNF4A, HNMT, HOXB7, HPR, HPS1, HRG, HRNR, HS1BP3, HS6ST1, HSD17B2, HSD17B4, HSP90B1, HSPB7, HTATIP2, HTR2C, HTR3C, HTT, HUS1B, HUWE1, HYAL2, HYAL4, HYCC1, HYDIN, HYI, HYOU1, IARS2, IBSP, IBTK, ICAM5, IDO2, IER5L, IFI16, IFIH1, IFNA10, IFNA21, IFNA4, IFNE, IFT122, IFT54, IFT56, IFT57, IGF2R, IGHMBP2, IGSF9B, IKZF3, IL12B, IL17REL, IL1R1, IL1RAPL2, IL25, IL27, INPP4B, INPP5B, INPP5D, INPP5F, INSIG1, INTS7, INTU, IP6K2, IPO4, IQCE, IQCN, IQGAP1, IRF3, IRF4, IRGM, ITFG1, ITGA6, ITGB5, ITGBL1, ITIH1, ITIH2, ITLN1, ITLN2, ITPR3, ITPRID1, ITPRID2, IYD, IZUMO4, JCAD, JMJD1C, JPH3, JRK, KCNA1, KCNA7, KCNAB2, KCNC4, KCNH6, KCNIP3, KCNJ2, KCNJ8, KCNK15, KCNK6, KCNQ3, KCNS1, KCNV1, KCTD3, KDM2A, KDM6A, KDR, KIAA0513, KIAA0753, KIAA1210, KIAA1217, KIAA1549, KIAA1549L, KIAA1671, KIF16B, KIF17, KIF18A, KIF3C, KIF6, KIN, KIRREL2, KLHDC7B, KLHDC9, KLHL13, KLHL33, KMT2C, KMT2D, KNL1, KPNA4, KRAS, KRT10, KRT74, KRT76, KRT79, KRT81, KRT84, KRTAP10-1, KRTAP10-6, KRTAP10-9, LACC1, LAMA1, LAMB3, LAMC2, LARP4, LATS2, LBP, LCMT2, LCNL1, LCOR, LCP1, LEFTY1, LGALS14, LGMN, LGR6, LGSN, LHFPL6, LIG3, LIG4, LIMCH1, LINGO3, LINS1, LIPA, LMNTD1, LMO7, LMOD1, LMTK2, LONRF2, LOXL3, LOXL4, LPAR3, LRATD2, LRCH3, LRGUK, LRIG1, LRIG2, LRIT1, LRP1B, LRP2, LRP3, LRP4, LRP5, LRP6, LRP8, LRPAP1, LRRC18, LRRC23, LRRC31, LRRC37B, LRRC8D, LRRIQ1, LRRIQ4, LRRK1, LRRN2, LRRN3, LRTM3, LTB4R, LTBP1, LTK, LYG1, LZTS2, MACF1, MACROD2, MACROH2A1, MAD1L1, MAGEF1, MAGEL2, MAGI3, MAN1A2, MAN1B1, MAN2A1, MAN2B1, MAN2C1, MAP10, MAP1B, MAP3K1, MAP3K13, MAP3K19, MAP3K21, MAP3K6, MAP7D2, MARCHF2, MARCHF4, MARCHF7, MASP1, MAST2, MAST3, MAST4, MB21D2, MBD4, MBD5, MBLAC1, MC1R, MCF2L, MCUB, MDN1, ME3, MED1, MEGF10, MEGF6, MEI4, MEP1A, MESP2, METTL13, METTL17, METTL21A, METTL4, MFAP3L, MFSD6, MFSD6L, MFSD8, MGA, MGAT4C, MICAL2, MID2, MINAR1, MKI67, MLF1, MLKL, MMP16, MMP21, MMP26, MMP7, MMP9, MMS19, MOCS1, MOGAT2, MON2, MORC2, MORC3, MOV10L1, MPEG1, MPP7, MPRIP, MRGBP, MRGPRD, MRGPRX1, MRO, MROH1, MROH2A, MROH7, MROH9, MRPL12, MRPS12, MRPS24, MRPS7, MRTFB, MS4A18, MS4A8, MTBP, MTCL1, MTMR2, MTNR1A, MTRR, MUC12, MUC16, MUC17, MUC5B, MUS81, MUSK, MYBBP1A, MYBPC2, MYH6, MYH7B, MYLK, MYO15A, MYO16, MYO18A, MYO18B, MYO1B, MYO1C, MYO3A, MYO3B, MYO7A, MYOM1, MYOM3, MYRF, MYRIP, MYT1L, NAAA, NACAD, NADSYN1, NALF1, NAP1L2, NAV2, NBEAL2, NBN, NBPF14, NBPF15, NBPF26, NBPF8, NCAM2, NCAPD3, NCBP1, NCBP3, NCK2, NCKAP1, NCLN, NCOA2, NCR3LG1, NDST2, NDUFA10, NEB, NECAP1, NECTIN3, NEIL2, NEK11, NEK2, NELL1, NES, NEUROG3, NFATC1, NFATC4, NFE2, NFE2L1, NFKB1, NFKBID, NFRKB, NHS, NHSL1, NIBAN2, NID1, NIN, NIPBL, NIPSNAP3B, NKAIN2, NLGN4X, NLRC5, NLRP11, NLRP12, NLRP8, NMBR, NOD1, NOL10, NOL11, NOM1, NONO, NOTCH1, NOX1, NPC1, NPNT, NPR2, NRAP, NREP, NRG2, NRG3, NRXN3, NSD2, NSMAF, NSMCE1, NUDT1, NUP153, NUP210, NUP93, NUP98, NUTM1, NUTM2G, NWD1, NWD2, OARD1, OBSCN, ODC1, ODF2L, OGFR, OLFM2, OPN1LW, OPN4, OR10A2, OR10J1, OR10P1, OR10Q1, OR10Z1, OR11G2, OR11H12, OR1D2, OR1F1, OR1J2, OR2K2, OR2L2, OR2T35, OR2Z1, OR4A47, OR4C15, OR4C46, OR4M1, OR4Q2, OR51A2, OR51B2, OR51I1, OR51I2, OR51S1, OR52E2, OR52E4, OR56B4, OR5B17, OR5D13, OR6F1, OR6T1, OR8G5, OR8U3, ORC1, OSBPL6, OSTC, OTOG, OTOGL, OTUD1, OTUD7B, OVCH1, OVCH2, OVGP1, OXER1, OXGR1, OXTR, P2RY13, P4HA3, PAAF1, PACC1, PALB2, PANX1, PARG, PARP1, PARP14, PARP9, PARVB, PASD1, PASK, PATJ, PCDH10, PCDH17, PCDHA10, PCDHA9, PCDHAC1, PCDHGA10, PCDHGA2, PCDHGB2, PCDHGB4, PCDHGB5, PCDHGB6, PCGF3, PCIF1, PCK2, PCLO, PCM1, PCNT, PCNX1, PDE1C, PDE3A, PDE5A, PDHA1, PDHB, PDIK1L, PDLIM5, PDLIM7, PDPR, PDZD2, PEBP1, PELI1, PEX5L, PEX6, PGAM5, PGD, PGK1, PGM2L1, PHC1, PHEX, PHF12, PHIP, PHLDB1, PHLPP2, PHYKPL, PIAS4, PIEZO2, PIGA, PIGC, PIGL, PIGV, PIK3AP1, PIK3C2B, PIK3CA, PIK3CD, PIK3R1, PIK3R2, PIK3R6, PILRA, PILRB, PITRM1, PIWIL4, PJVK, PKD1L1, PKD1L2, PKD1L3, PKDREJ, PKHD1, PKHD1L1, PKM, PLA2G1B, PLA2G2F, PLA2G3, PLB1, PLCB1, PLCD4, PLCE1, PLCH1, PLCL1, PLD2, PLEK2, PLEKHA7, PLEKHG4, PLEKHG4B, PLEKHH2, PLEKHM3, PLK4, PLLP, PLOD2, PLPP2, PLSCR4, PLXNA2, PLXNB2, PLXNB3, PM20D1, PMM2, PMS2, PNKP, PNLIP, PNLIPRP3, PNMA8B, PNN, POC1B, POC5, PODNL1, POF1B, POFUT4, POGLUT2, POLDIP3, POLH, POLM, POLR2A, POLR2J3, POM121C, POMT1, PON2, POTEE, POTEF, PPFIA4, PPID, PPM1M, PPOX, PPP1R12A, PPP1R15B, PPP2CB, PPP2R2B, PPP2R3A, PPP2R5C, PPP4R3B, PPT1, PRAC2, PRAMEF15, PRAMEF19, PRDM7, PREX2, PRG4, PRKACG, PRKCB, PRKCQ, PRMT2IP, PROC, PRODH2, PROSER3, PRPF40A, PRR14L, PRRC2C, PRUNE2, PSD4, PSG11, PSG2, PSG4, PSG8, PSMB1, PSMB4, PSMD5, PSMF1, PTGES, PTGR3, PTPA, PTPN13, PTPN21, PTPN22, PTPRB, PTPRE, PTPRH, PTPRJ, PTPRN, PTPRQ, PTPRT, PTPRZ1, PUM3, PXDN, PXDNL, PYGM, PZP, QRICH2, QSOX1, QSOX2, RAB20, RAB22A, RAB4B, RAD51C, RANBP3L, RAP1GAP, RAPSN, RASAL1, RASGRP4, RASL10A, RASSF4, RBM12B, RBM19, RBM3, RBM47, RBM6, RBMX, RBMXL3, RBPMS2, RBSN, RCAN1, RCC1L, RDH8, RELCH, REPS2, RET, RETREG1, RETREG2, REV1, RFC1, RFX7, RFX8, RGS11, RGS12, RGS22, RGS9BP, RGSL1, RHBG, RHOBTB2, RIF1, RIN2, RIN3, RIPK4, RLF, RMC1, RMP64, RNF10, RNF150, RNF157, RNF168, RNF17, RNF180, RNF26, RNF32, RNF43, RNF44, ROBO1, ROBO2, ROR1, RP1L1, RPS6KA1, RPUSD1, RRAGB, RRBP1, RRH, RRP8, RSBN1L, RSKR, RSRP1, RTEL1, RTL10, RTL6, RTL9, RTN3, RTP4, RTTN, S100G, S100PBP, S1PR4, SACK1C, SACK1D, SAFB, SALL2, SAMD11, SAMM50, SART3, SASH1, SATB1, SBF1, SCAP, SCAPER, SCARF2, SCN10A, SCN11A, SCN2A, SCN4A, SCN7A, SCN8A, SCN9A, SCYL1, SCYL3, SDC2, SDR39U1, SECISBP2L, SEMA3E, SEMA3F, SEMA4C, SEMA6A, SEPTIN9, SERPINB10, SERPINB2, SERPINB3, SERPINB5, SERPINB8, SESN2, SETBP1, SETD1A, SETD2, SETX, SFI1, SGCZ, SGIP1, SGSH, SGSM1, SGSM2, SH2B1, SH2D1B, SH3GL1, SH3GLB2, SH3PXD2A, SH3RF3, SHANK3, SHC4, SHPK, SHQ1, SHROOM2, SHROOM3, SHROOM4, SI, SIDT1, SIGLEC11, SIK2, SIM1, SIPA1L1, SIPA1L2, SIPA1L3, SIRPB1, SKIC3, SLC13A1, SLC13A2, SLC15A2, SLC15A3, SLC16A11, SLC17A4, SLC18A1, SLC18A2, SLC22A14, SLC24A5, SLC25A3, SLC25A37, SLC25A5, SLC26A1, SLC27A1, SLC30A3, SLC33A1, SLC35A2, SLC35A3, SLC35D4, SLC35G6, SLC35H1, SLC38A12, SLC39A12, SLC40A1, SLC43A3, SLC45A4, SLC4A1AP, SLC4A2, SLC4A4, SLC52A2, SLC5A12, SLC6A19, SLC7A6, SLC9D1, SLFN11, SLFN12L, SLFN14, SLFN5, SLITRK2, SLITRK5, SMAP1, SMARCAD1, SMC3, SMCR8, SMG1, SMG6, SMIM33, SMTN, SNAPC1, SNIP1, SNUPN, SNW1, SNX15, SNX30, SOBP, SOD2, SOD3, SON, SORBS2, SORBS3, SORCS1, SORL1, SP100, SP110, SP7, SPACA1, SPACA9, SPANXD, SPATA13, SPATA16, SPATA31A6, SPATA31E1, SPATA31F1, SPATA31G1, SPATA6, SPATA7, SPATS2L, SPECC1L, SPEF2, SPEG, SPINK5, SPINT1, SPMAP2, SPMIP10, SPMIP4, SPMIP6, SPN, SPNS2, SPOCK3, SPON1, SPON2, SPRYD4, SPTLC2, SRCAP, SREBF1, SRRM2, SRRM5, SSC4D, SST, ST6GALNAC6, ST7, ST7L, STAB2, STARD13, STARD7, STARD9, STEAP1B, STK11IP, STK33, STPG2, STRN3, STX11, STX2, STXBP5, SUGP2, SUGT1, SULT1B1, SUN1, SUPT20HL2, SUPT5H, SUPT6H, SUSD2, SUSD5, SV2C, SVIL, SVOPL, SYBU, SYCE2, SYCP2, SYDE2, SYNE1, SYNE3, SYNGR3, SYNGR4, SYNM, SYNPO2, SYNPO2L, SYPL1, SYTL2, SYTL3, TAAR8, TACC1, TACC2, TACR2, TACR3, TAF1, TAF13, TAF2, TANGO6, TAOK2, TAPT1, TARBP2, TARS2, TAS1R1, TASOR, TASOR2, TBC1D17, TBC1D2, TBC1D25, TBCK, TBPL2, TBX1, TBX21, TCF7, TCF7L2, TCHHL1, TCN2, TCTN2, TDRD7, TEC, TECTA, TENM3, TENM4, TEP1, TESMIN, TET1, TET2, TET3, TEX11, TEX13C, TEX15, TEX9, TFIP11, TG, TGIF2LX, TGM1, THAP12, THBS1, THOC1, THOP1, THSD1, THSD7A, THTPA, THUMPD3, THY1, TIAM1, TIAM2, TIE1, TIMCC, TIMELESS, TINAG, TINF2, TIPE2, TIPIN, TJP3, TKT, TLR2, TLR6, TM4SF20, TM9SF2, TMC5, TMCC2, TMCO4, TMCO6, TMEM100, TMEM150B, TMEM161B, TMEM177, TMEM200C, TMEM209, TMEM222, TMEM236, TMEM255B, TMEM267, TMEM72, TMEM79, TMEM88, TMEM8B, TMLHE, TMPRSS7, TMTC3, TMUB2, TMX2, TNC, TNFRSF10D, TNFRSF11A, TNFRSF21, TNKS, TNN, TNRC6A, TNRC6B, TNRC6C, TNS1, TNS2, TNS4, TOB2, TOGARAM2, TOP1, TOPBP1, TP53, TP53I3, TP53RK, TPBG, TPBGL, TPP1, TPR, TPST2, TRABD2A, TRAK2, TRANK1, TRAPPC14, TRAPPC6A, TREH, TRHDE, TRIM38, TRIM56, TRIM64C, TRIM65, TRIM7, TRIOBP, TRMO, TRMU, TRO, TRPC4AP, TRPV1, TSC1, TSC22D2, TSLIG3C, TSNAXIP1, TSPAN1, TSPAN32, TSPO, TSR1, TSSK1B, TSSK2, TTC12, TTC21A, TTC22, TTC28, TTC7A, TTLL8, TTN, TUBA3E, TUBA4B, TUBGCP3, TUBGCP6, TUT1, TVP23A, TYK2, TYMP, TYRO3, TYW1, UBA3, UBE4B, UBN2, UBQLNL, UBR4, UBXN11, UGT1A4, UGT1A6, UGT1A7, UGT2B11, UGT2B28, ULK4, UNC13C, UNC80, UNG, UPB1, UPK2, URB2, USF3, USH2A, USHBP1, USP10, USP16, USP2, USP24, USP25, USP35, USP38, USP42, USP53, USPL1, VCAN, VCL, VIL1, VIPR1, VIRMA, VMA21, VNN1, VPS13B, VPS13C, VPS13D, VPS16, VPS36, VSTM4, VWA2, VWA3B, WAPL, WARS1, WASHC2A, WASHC4, WDCP, WDFY4, WDR24, WDR27, WDR3, WDR53, WDR55, WDR90, WFDC1, WNK1, WNK2, WNK4, WRAP53, WWC1, WWOX, XAGE3, XIRP1, XKR5, XKRX, XPR1, XYLB, ZAN, ZBBX, ZBED4, ZBED6, ZBED8L, ZBTB44, ZBTB46, ZC3H12B, ZC3H12D, ZCCHC14, ZDHHC11, ZFAT, ZFHX2, ZFHX4, ZFP90, ZFPL1, ZFPM1, ZFX, ZFYVE1, ZGRF1, ZKSCAN8, ZMYM3, ZMYND15, ZMYND8, ZNF106, ZNF14, ZNF140, ZNF154, ZNF17, ZNF211, ZNF217, ZNF223, ZNF224, ZNF229, ZNF23, ZNF234, ZNF235, ZNF263, ZNF281, ZNF296, ZNF3, ZNF333, ZNF334, ZNF347, ZNF350, ZNF354C, ZNF394, ZNF395, ZNF407, ZNF417, ZNF423, ZNF425, ZNF433, ZNF439, ZNF440, ZNF442, ZNF443, ZNF460, ZNF462, ZNF473, ZNF474, ZNF479, ZNF48, ZNF484, ZNF507, ZNF516, ZNF517, ZNF518A, ZNF518B, ZNF525, ZNF526, ZNF532, ZNF534, ZNF536, ZNF543, ZNF551, ZNF562, ZNF566, ZNF567, ZNF57, ZNF572, ZNF574, ZNF592, ZNF605, ZNF606, ZNF614, ZNF618, ZNF624, ZNF628, ZNF638, ZNF671, ZNF680, ZNF700, ZNF705G, ZNF711, ZNF749, ZNF750, ZNF766, ZNF79, ZNF790, ZNF804A, ZNF827, ZNF831, ZNF836, ZNF845, ZNF875, ZNF879, ZNFX1, ZNG1E, ZNHIT2, ZNRF4, ZRANB3, ZSCAN26, ZSCAN5C, ZSWIM1, ZUP1, ZWILCH, ZXDA

Column: Table3.xlsx-P2-Unnamed_6
Genes (101): ABCA4, ABCC8, ABLIM1, ADAMTS5, ADAMTS8, ADAMTS9, AKAP12, ALMS1, ANKRD36C, ANOS1, ANTXR2, AUTS2, C1orf116, CDC27, CHSY3, CR1, CTU2, DCAF12L2, DENND4A, EVC2, F8, FAM135B, FAT4, FGD1, FPGT, GNPTAB, H2AC4, HHATL, HORMAD1, IGF2, IGSF21, ITPR3, ITPRID2, KCNA5, KCNIP4, KERA, KIF23, KIF2B, KLHL18, KLHL40, KRAS, KRT5, LARP6, LPAR4, LRRC43, MAGEB2, MUC13, NBEAL2, NEDD4, NIBAN3, NLGN3, NRXN2, NT5C1B, NUP42, OR2AG2, OR51B6, OR5H14, OTC, PARP4, PCDHB5, PCDHGB3, PCED1A, PDGFB, PDGFRB, PERM1, PGA5, PHEX, PLEKHA4, POM121L12, POTEF, PPP1R3A, PREX2, PRKAR1B, PRKD1, RADIL, RBMXL3, RYR3, SCNN1G, SLC36A3, SLC66A3, SMAD3, STAT3, SUV39H1, SYNE1, SYPL2, TAF7L, TBCK, TENM2, TESPA1, TLN2, TMC5, TOR1AIP2, TP53, TRIM49D1, TRPS1, UBR3, UNC80, USP7, USP9X, UTP3, ZMAT4

Column: Table3.xlsx-P2-Unnamed_15
Genes (99): ABCA4, ABCC8, ABLIM1, ADAMTS5, ADAMTS8, ADAMTS9, AKAP12, ALMS1, ANKRD36C, ANOS1, ANTXR2, AUTS2, C1orf116, CDC27, CHSY3, CR1, CTU2, DCAF12L2, DENND4A, EVC2, F8, FAM135B, FAT4, FGD1, FPGT, GNPTAB, H2AC4, HHATL, HORMAD1, IGF2, IGSF21, ITPR3, ITPRID2, KCNA5, KCNIP4, KERA, KIF23, KIF2B, KLHL18, KLHL40, KRAS, KRT5, LARP6, LPAR4, LRRC43, MAGEB2, MUC13, NBEAL2, NEDD4, NIBAN3, NLGN3, NRXN2, NUP42, OR2AG2, OR51B6, OR5H14, OTC, PARP4, PCDHB5, PCDHGB3, PCED1A, PDGFB, PDGFRB, PERM1, PGA5, PHEX, PLEKHA4, POM121L12, POTEF, PPP1R3A, PREX2, PRKAR1B, PRKD1, RADIL, RBMXL3, RYR3, SCNN1G, SLC36A3, SLC66A3, SMAD3, STAT3, SUV39H1, SYNE1, SYPL2, TAF7L, TBCK, TENM2, TESPA1, TLN2, TMC5, TOR1AIP2, TP53, TRPS1, UBR3, UNC80, USP7, USP9X, UTP3, ZMAT4

Column: Table3.xlsx-P3-Unnamed_6; Table3.xlsx-P3-Unnamed_15
Genes (286): ABCB1, ABCF3, ACKR4, ACOT2, ACTRT1, ADARB1, ADGRL4, AKAP11, AKR1A1, ANKRD42, AP3B2, APC, APCDD1L, APOL3, AREL1, ARHGAP32, ARHGAP6, ARHGEF6, ARL5C, ARMCX4, ARRB1, ASB5, ASH1L, ASNS, ATM, ATP13A5, ATP6AP1, ATP6V0A4, ATXN7L3B, B3GNT8, BAZ2B, BCOR, BECN1, BIRC6, BOC, C1orf167, C2orf15, CABIN1, CAPRIN2, CBFB, CBL, CCN3, CD3G, CDC40, CELSR3, CEP120, CFAP47, CLEC4E, CLOCK, CMYA5, CNTN1, COLGALT1, CPED1, CPXM1, CTNNBL1, CTSA, CYLD, CYP19A1, DAPK1, DCAF11, DCT, DET1, DHX9, DIDO1, DIPK1A, DMD, DMXL1, DNAH6, DOT1L, DROSHA, DSG3, DSP, DYNC2H1, EHD1, EIF3L, ELAPOR2, EPPK1, ETS2, EYS, F13A1, FAM171A1, FAM186B, FAM216A, FARS2, FAT4, FCGBP, FCHO1, FGD5, FILIP1L, FLAD1, FLCN, FOXF2, FOXL2, FRMPD1, FRY, FZD4, GABRA2, GABRB2, GBF1, GDF7, GFM2, GGN, GLI3, GNPTAB, GOLIM4, GPATCH11, GPR101, GRM7, GSG1, GSG1L2, GSTA4, GSX1, GUCY1A2, HCAR3, HEATR1, HEG1, HERC1, HOXA5, HRNR, HSPA2, IGSF10, INSYN2A, INTS11, INTS13, INTS9, IQCF2, IQGAP3, ITGB3, ITPR2, KAT6B, KCNB1, KCNC1, KCNH5, KERA, KLHDC7B, KLHL22, KRT4, LAMB2, LAMB4, LARP4B, LARS2, LCMT2, LHX2, LONRF2, LRP1B, LRP2, MCM2, MCPH1, MEIOB, METTL2B, MFSD6L, MKI67, MKRN2OS, MLKL, MPDZ, MRFAP1L1, MRM3, MTCL1, MTHFD1L, MUC16, MYF6, MYO15A, NDST4, NEB, NEK8, NISCH, NLGN3, NOP2, NOTCH2, NRAP, NTNG2, NUP93, NYAP2, OR2C3, OR51I2, OR52A5, OR52R1, OR5A1, OTOF, PABPC5, PATJ, PCDH9, PCDHA11, PCDHGB6, PGBD1, PHC1, PIK3C2G, PIK3CD, PLD2, PLPP7, PLPPR4, PPEF2, PPP1R15B, PPP1R3C, PPP1R9A, PRG4, PSD4, PSMA4, PTCD2, PTPN4, PTPRM, RABGGTA, RALGPS1, RELN, RFPL3, RNMT, RTN1, S100A7A, SALL1, SENP3, SERINC4, SERPINC1, SETD1B, SETMAR, SETX, SH2D3C, SHROOM3, SHROOM4, SIAE, SIGLEC1, SIRPB1, SIRPD, SIRT4, SLC12A2, SLC4A4, SLC6A8, SLC8A2, SLFN13, SNW1, SPATA31G1, SPESP1, SPG11, SPHKAP, SPTBN4, SRSF12, SSUH2, ST8SIA1, STIL, SUMO3, SYT7, TBXT, TCHHL1, TF, THBS1, THNSL2, TLL1, TLN1, TMEM263, TPH2, TRAPPC8, TRIM29, TRIM36, TRPM3, TSHZ1, TSHZ3, TSPEAR, TTC7B, TTN, UGT1A3, USP28, UTRN, VPS13C, VWC2, WDR19, WDR38, WNT7A, WWC2, XRN2, YWHAG, ZBTB10, ZC3H11D, ZC3H12B, ZHX2, ZIM3, ZNF182, ZNF23, ZNF277, ZNF407, ZNF449, ZNF467, ZNF487, ZNF74, ZNF875, ZNFX1, ZPBP2, ZWILCH

Column: Table3.xlsx-P4-Unnamed_6
Genes (106): ADARB1, ADCY3, ARHGAP36, ARHGEF7, ARSF, BSN, CALCR, CCDC136, CCDC70, CDH11, CDK17, CFAP20DC, CNTNAP5, COL5A1, CPA5, CRLF1, CTAGE6, CTSA, DNAJC30, DPH1, DROSHA, DST, EPHA1, FAM221B, FLNC, GABRG3, GBE1, GET3, GJA9, GJD3, GOLGA4, GPR27, HAGHL, HCRTR2, ITGA7, KCNQ5, KLHL26, KRTAP10-4, LAMA1, LCT, LRP2, MAPK8IP1, MRPL16, MUC16, NCOR2, NMT1, NOTCH3, NPHP4, NUDCD3, OR1D2, OR1E2, OR2A1, OR2A25, OR2V2, OR51Q1, OR7A10, OR7C2, OR7E24, P2RY11, PABPC5, PAPPA, PCDH17, PCDHGA5, PDE6A, PDK4, PGAP2, PITPNM2, PLD2, PMS2, PPP1R16B, PRDM1, PRKAR1B, PTPN13, PTPRT, PXYLP1, RBBP6, RBP2, SAE1, SIGLEC12, SLC25A3, SMARCC2, SMG1, SMOX, SNX32, SRGAP2, STK11, SULT1B1, SVEP1, SYBU, TCERG1L, TENM4, THOC2, TIAM2, TNNT1, TP53, TRAK1, TREM1, TRIM6, TRPC4AP, TSPAN4, TTC6, TTN, USF2, ZNF469, ZNF629, ZSCAN4

Column: Table3.xlsx-P4-Unnamed_15
Genes (103): ADARB1, ADCY3, ARHGAP36, ARHGEF7, ARSF, BSN, CALCR, CCDC136, CCDC70, CDH11, CDK17, CFAP20DC, CNTNAP5, COL5A1, CPA5, CRLF1, CTAGE6, CTSA, DNAJC30, DPH1, DROSHA, DST, EPHA1, FAM221B, FLNC, GABRG3, GBE1, GET3, GJA9, GJD3, GOLGA4, GPR27, HAGHL, HCRTR2, ITGA7, KCNQ5, KLHL26, KRTAP10-4, LAMA1, LCT, LRP2, MAPK8IP1, MRPL16, MUC16, NCOR2, NMT1, NOTCH3, NPHP4, NUDCD3, OR1D2, OR1E2, OR2A25, OR2V2, OR51Q1, OR7A10, OR7C2, OR7E24, PABPC5, PAPPA, PCDH17, PCDHGA5, PDE6A, PDK4, PGAP2, PITPNM2, PLD2, PMS2, PPP1R16B, PRDM1, PRKAR1B, PTPN13, PTPRT, PXYLP1, RBBP6, RBP2, SAE1, SIGLEC12, SLC25A3, SMARCC2, SMG1, SMOX, SNX32, SRGAP2, STK11, SULT1B1, SVEP1, SYBU, TCERG1L, TENM4, THOC2, TIAM2, TNNT1, TP53, TRAK1, TREM1, TRPC4AP, TSPAN4, TTC6, TTN, USF2, ZNF469, ZNF629, ZSCAN4

Column: Table3.xlsx-P5-Unnamed_6
Genes (75): ABCC11, AHNAK2, ALMS1, ANKRD36C, ARHGDIA, AURKC, C4orf17, CASP10, CCN6, CCNT2, CD93, CGREF1, DDB1, DICER1, EGF, EP400, FAM110B, FBXO40, FBXW10B, FOXD4L4, FRAS1, FUT3, GAREM1, HCAR3, HDAC6, HGFAC, HSPA6, KCNJ12, KCNQ5, KLHL22, KRAS, LAMB4, LRP5, MIEF1, MMUT, MTCL1, MUC5AC, MUC5B, NBPF15, NPHP3, ODAPH, OR10K2, OR11G2, OR2L3, OR8B2, OSR2, PABIR3, PCDHB12, PLXNB1, POTEF, PRB1, RAB40A, RGPD3, RGS6, RP1L1, RYR3, SELPLG, SLC19A1, SLFN13, SPANXB1, SPATA31A6, SSC5D, TARS1, TBC1D31, TGM5, TMEM260, TREM2, TRIM38, UBA5, USH2A, WASF1, ZBTB7A, ZNF529, ZNF575, ZNF638

Column: Table3.xlsx-P5-Unnamed_15
Genes (74): ABCC11, AHNAK2, ALMS1, ANKRD36C, ARHGDIA, AURKC, C4orf17, CASP10, CCN6, CCNT2, CD93, CGREF1, DDB1, DICER1, EGF, EP400, FAM110B, FBXO40, FBXW10B, FOXD4L4, FRAS1, FUT3, GAREM1, HCAR3, HDAC6, HGFAC, HSPA6, KCNJ12, KCNQ5, KLHL22, KRAS, LAMB4, LRP5, MIEF1, MMUT, MTCL1, MUC5AC, MUC5B, NBPF15, NPHP3, ODAPH, OR10K2, OR11G2, OR2L3, OR8B2, OSR2, PABIR3, PCDHB12, PLXNB1, POTEF, RAB40A, RGPD3, RGS6, RP1L1, RYR3, SELPLG, SLC19A1, SLFN13, SPANXB1, SPATA31A6, SSC5D, TARS1, TBC1D31, TGM5, TMEM260, TREM2, TRIM38, UBA5, USH2A, WASF1, ZBTB7A, ZNF529, ZNF575, ZNF638

Column: Table3.xlsx-P6-Unnamed_6
Genes (650): AADACL3, ABCA3, ABCA4, ABCC2, ACADVL, ACKR5, ACOT12, ACRV1, ACSM2A, ACTBL2, ACTL9, ADAMTS17, ADAMTS18, ADAMTS8, ADARB2, ADCK5, ADGRG4, ADGRG7, ADGRV1, ADH1B, AGAP9, AGO3, AHNAK2, AKAP17A, ALPG, ALPK2, ANK2, ANKK1, ANKRD11, ANKRD2, ANKRD33, ANO5, ANPEP, AOX1, AP2M1, APOBEC3H, ARHGAP21, ARHGAP26, ARHGAP42, ARHGEF16, ARID1A, ARID3A, ARMC8, ASB14, ASB15, ASMTL, ASXL1, ATAD2, ATP8B4, ATR, B3GNT8, BARD1, BAZ2A, BBS4, BCKDK, BCL9, BLTP1, BMP2, BPIFB1, BRCA2, BRINP1, BSN, C10orf71, C11orf42, C19orf73, C3orf49, C6orf120, CACNA1B, CATSPERD, CCDC110, CCDC116, CCDC121, CCDC15, CCDC70, CCR7, CCZ1, CD109, CD22, CDC40, CDCP1, CDH12, CDKL3, CDKN2AIP, CENPM, CEP135, CEP164, CFAP221, CFAP36, CFAP44, CFAP46, CFAP47, CFAP57, CGN, CGNL1, CHD4, CHD5, CHIC2, CHRNA3, CHST10, CHST5, CIZ1, CLEC16A, CLPB, CMKLR1, CNPY3-GNMT, CNTN3, CNTN5, COG3, COG5, COL12A1, COL17A1, COL6A2, COL6A5, COL6A6, CPAP, CPE, CPT1B, CRACD, CSN2, CTNNB1, CTSL, CTSV, CUBN, CXorf58, CYB5D1, CYFIP1, CYP11B1, CYP4A11, CYP4A22, CYP4F8, CYP4V2, D2HGDH, DAB1, DAPK1, DCAF12L1, DCDC2, DCHS1, DDX23, DDX4, DEPDC7, DGKG, DGKK, DHTKD1, DKK1, DLC1, DLL4, DMD, DNAH11, DNAH17, DNAH5, DNAH7, DNAH8, DNAJC14, DOCK10, DOCK4, DOCK8, DOP1B, DYNC1H1, E2F7, ECH1, ECHDC3, EDC4, EDEM1, EIF1, EIF3B, EML2, ENO3, EPHA2, ERAP1, ERVV-1, ESPL1, ETS2, EXOSC10, EXT1, F2, FAAH2, FAM187A, FAM222B, FAM234B, FAR2, FARS2, FAT4, FBN2, FBXL18, FBXO45, FBXO46, FCN2, FEZF1, FHIP1B, FLG, FLG2, FLNC, FOXJ3, FOXO1, FPGT-TNNI3K, FRAS1, FRG2C, FSTL1, FSTL4, FUT2, FUT5, FUT6, GBP1, GCFC2, GDF15, GEMIN5, GLIS3, GMEB2, GMIP, GMPPB, GOLGA2, GOLGB1, GPBP1, GPC2, GPR162, GPR173, GPR39, GPR45, GRHPR, GRIA3, GRIN2C, H6PD, HASPIN, HCAR2, HECTD1, HEMK1, HEPHL1, HEXA, HHIPL1, HIP1R, HIVEP1, HOMER2, HOXA3, HOXA7, HPR, HPX, HRG, HRNR, HROB, HSD17B10, IFIT2, IFRD2, IGFN1, IGHMBP2, IGLL1, IKBKE, IL13, IL17RA, IL27RA, INHBC, INSL4, IP6K1, IP6K2, IQCC, IQGAP3, IRS1, ITGA4, ITGA6, ITGA8, ITPR1, ITPRIPL1, JAG2, JRK, KAZN, KBTBD4, KCNA4, KCNC1, KCNK13, KCNMB3, KCTD6, KDM4C, KIF19, KIF2A, KIT, KLF3, KLK8, KLRC2, KMT2A, KMT2C, KRAS, KRT32, KRT73, L3MBTL4, LAMTOR5, LGALS14, LIFR, LIMD2, LIN54, LIPH, LMBRD1, LNX2, LOXHD1, LPXN, LRIF1, LRIG3, LRIT2, LRP1B, LRRTM1, LRTM3, M1AP, MAGEB4, MAGED2, MAP1A, MAP1B, MAP3K21, MATR3, MBNL1, MCTP2, MFHAS1, MFNG, MFSD6, MGAT2, MILR1, MKI67, MLLT10, MMP17, MMRN1, MMS19, MORC4, MORN1, MOV10L1, MPEG1, MPO, MRC1, MRFAP1L1, MRPL57, MRPS35, MTFMT, MUC12, MUC16, MUC5AC, MX2, MXRA5, MYLK, MYO3A, MYO5A, MYO9B, MYOD1, MYOM1, MYORG, NAA25, NALCN, NAV3, NBEAL2, NCAM1, NCOA5, NDUFA11, NDUFV1, NEFM, NEUROG3, NFAT5, NFE2, NKTR, NLRP13, NLRP6, NLRX1, NOA1, NOVA1, NPHS1, NR4A3, NRAP, NRIP1, NRK, NRXN1, NRXN3, NSUN7, NTF3, NUDT11, NUDT18, NUFIP1, NUP153, NUP210, NUTM1, NXF1, OAS3, OBSCN, OGA, OLFM2, OLFML2B, OR13C9, OR2A25, OR2G2, OR2S2, OR4C46, OR4D9, OR51B2, OR52I2, OR52R1, OR5A2, OR5H14, OR6N1, OR7D4, OR8H2, OR8J3, OSBP, OVCH1, P2RX7, P2RY10, P4HA3, PABPC5, PACC1, PAF1, PAN2, PCDHA2, PCDHA3, PCDHA4, PCDHA5, PCDHA8, PCDHB6, PCDHGA7, PCDHGC3, PCLO, PCM1, PCNX2, PCNX4, PDGFD, PDHA1, PDLIM5, PDZD8, PEAK1, PEX5L, PFKFB1, PGBD2, PHF2, PIM2, PKD1L3, PKHD1, PLA2G4E, PLAU, PLCB2, PLCD3, PLCE1, PLEKHA8, PLET1, PLPPR4, PLVAP, PMS2, PODXL, POLH, POLR1A, POU6F2, PPIAL4D, PPP1R9A, PPP4R3C, PPT1, PQBP1, PRAMEF19, PREB, PRKD3, PROZ, PRR14L, PRSS12, PRX, PSEN1, PSG6, PSMD9, PTPRO, PURA, PWWP3A, PXDNL, PXN, RAB34, RAG1, RALGPS2, RAPGEF4, RAX, RBMXL3, RDH11, RELN, RESF1, RFC2, RFX8, RFXANK, RIPOR3, RMND1, RNF168, RNPEP, RPP38, RRP1, RTL3, RTP1, RYR2, SACK1C, SALL1, SAMD4B, SCNN1B, SDHAF1, SEC16B, SEMA6B, SERF2, SESTD1, SETX, SGO2, SH3BP4, SH3RF2, SHD, SHOC2, SHPRH, SIPA1L3, SIX4, SLC14A1, SLC22A16, SLC22A31, SLC22A9, SLC24A3, SLC25A3, SLC2A13, SLC2A4RG, SLC38A4, SLC9A5, SLITRK3, SMARCA2, SMARCA4, SMIM3, SMPD1, SMPD2, SOD3, SORBS2, SP7, SPAG16, SPANXB1, SPARCL1, SPATA31D1, SPATA31E1, SPEF2, SPEN, SPMIP4, SPNS1, ST3GAL4, STAT2, STAT6, STAU2, STEAP2, STK33, STK35, STOX2, STXBP2, STXBP3, SVEP1, SVIL, SYTL1, TAAR5, TAAR6, TADA2B, TANGO6, TASOR2, TBC1D31, TEC, TEKT1, TELO2, TEP1, TESK1, TEX14, TEX30, TG, TGM3, THSD7B, TIAM2, TIMELESS, TKTL2, TLL1, TMEM236, TMEM260, TMEM267, TMF1, TMPRSS11F, TNR, TRAPPC12, TREML2, TRIM32, TRIM41, TRIM58, TRMT6, TRPM7, TRUB1, TSACC, TSC2, TSC22D1, TSPAN7, TTC6, TTLL5, TTN, TUBA3D, TUBGCP6, TULP4, TXK, TYW1B, UBE2J1, UBR4, UBTD1, USP9X, UTP14A, UTP15, UTS2, VAPA, VAV1, VIPAS39, VSNL1, VWA8, WDHD1, WDR33, WDR77, WHAMM, WNT8B, WWP2, ZBBX, ZBED4, ZBTB5, ZC3H14, ZCWPW2, ZFHX3, ZFHX4, ZFP64, ZMYND11, ZMYND8, ZNF169, ZNF207, ZNF217, ZNF219, ZNF233, ZNF26, ZNF264, ZNF281, ZNF30, ZNF350, ZNF398, ZNF407, ZNF416, ZNF462, ZNF480, ZNF540, ZNF544, ZNF577, ZNF607, ZNF608, ZNF610, ZNF615, ZNF646, ZNF695, ZNF701, ZNF71, ZNF775, ZNF792, ZNF799, ZNF836, ZNRF4, ZP3, ZSCAN25, ZWINT, ZXDB
